Source: Rummagene, which extracts columns of genes from supplementary tables. Genes are given as human symbols even where the study used another organism, and not in the table's order.

Genes (6): SLC7A5 ATP6V1B1 ATP6V1B2 SLC3A2 ATP6V1A SLC38A9
Column: mmc1.pdf-0-Gene_symbol

Genes (51): RRAGD RPTOR GRB10 LAMTOR4 AKT1S1 RRAGC ATP6V1H FNIP2 ATP6V1D MLST8 ATP6V1E2 SEH1L TTI1 LAMTOR3 ULK2 TELO2 CASTOR2 NPRL2 ATP6V1F ATP6V1G2 EIF4E2 DEPDC5 LPIN1 SKP2 LAMTOR2 RRAGA LAMTOR5 ATP6V1G1 WDR24 FNIP1 WDR59 ATP6V1G3 SESN2 RRAGB EIF4EBP1 EIF4E LAMTOR1 LPIN2 ATP6V1C1 DEPTOR CASTOR1 CLIP1 RNF152 ULK1 SEC13 MIOS FLCN ATP6V1E1 LPIN3 MTOR NPRL3
Column: mmc1.pdf-1-ATP6V1C2

Genes (59): STRADB RHEB FZD7 WNT10A RPS6 WNT10B FZD8 WNT7A WNT1 WNT2 WNT9B TBC1D7-LOC100130357 RPS6KB1 WNT11 TSC2 TNFRSF1A WNT4 DVL3 STRADA FZD6 TSC1 WNT7B EIF4B WNT2B IGF1R WNT8B DDIT4 FZD3 LRP5 LRP6 FZD5 TNF WNT5A WNT6 WNT3 FZD1 DVL1 PRKAA1 CAB39 INS TBC1D7 DVL2 FZD10 IGF1 PRKAA2 INSR WNT5B WNT16 RPS6KB2 WNT9A GSK3B FZD2 FZD4 STK11 IKBKB WNT3A FZD9 CAB39L WNT8A
Column: mmc1.pdf-2-EIF4E1B

Genes (37): SOS1 MAP2K2 CHUK RPS6KA2 PRR5L PRKCG PIK3R1 AKT1 MAPKAP1 KRAS MAPK1 SOS2 HRAS PDPK1 RPS6KA3 IRS1 RICTOR SGK1 PRR5 NRAS MAP2K1 PIK3CA RHOA RPS6KA6 PIK3CB PRKCB PIK3R3 PIK3R2 PIK3CD BRAF PTEN AKT2 AKT3 RPS6KA1 RAF1 MAPK3 PRKCA
Column: mmc1.pdf-3-GRB2

Paper: PMC11964677
